Paper: PMC4871453
Source: Rummagene, which extracts columns of genes from supplementary tables. Genes are given as human symbols even where the study used another organism, and not in the table's order.

Column: pone.0154890.s008.docx-0-SYMBOL
Caption: QC tests, significant variations in dopaminergic differentiation (Fig 5), the level of SNCA expression (**S6 Table**)  Gene expression of PD related genes from PD dopamine cultures.(DOCX)  Click here for additional data file
Genes (32): MED13, PINK1, PRKN, ATP13A2, EIF4G1, MAPT, BST1, GPNMB, UCHL1, RAB25, VPS35, MC1R, ATXN2, PDXK, SETD1A, SNCA, PLA2G6, HTRA2, FGF20, TBP, GBA1, GIGYF2, MCCC1, STK39, PARK7, HIP1R, ADH1C, PM20D1, LRRK2, FBXO7, GAK, ACMSD

Column: pone.0154890.s007.xlsx-Sheet1-SYMBOL
Caption: the expression of known stage-specific genes in each line. The expression of pluripotency markers (**S5 Table**)  QC list for all stages.Excel file.(XLSX)  Click here for additional data file
Genes (163): NEFH, NMU, PRRX1, NANOG, CCL2, OLIG2, LHX4, RPL7A, UCK2, SDC2, NFIX, HES4, NNAT, NCAM2, KRT5, CDH5, SEMA5A, OPRK1, TMEM88, FHOD1, SLC17A8, KRT14, SOX17, BCAN, TERT, NPPA, VSX2, EIF1AY, TPH1, OTP, PMP2, NEUROG1, DES, PLAGL1, KRT10, HOPX, ACTC1, NKX2-5, HOXA2, CALY, LIN28B, THBS1, MBP, RPL5, SLC15A3, HBB, ADM, SLC17A6, TGM1, PDX1, AQP4, LMX1B, ZIC2, MAP6, GATA6, NR4A2, MAB21L2, RPL9, GLI3, MNX1, POU5F1, SRY, ANKRD11, POU4F2, SNAI1, FGF5, NFIA, KCNJ6, DBH, DAB2, GCM1, AUNIP, DEPDC1, GAPDH, FZD9, PITX2, SPARCL1, TBP, ANKRD1, CRIPTO, CD44, SOX2, TBXT, PAX6, NGFR, TNC, DCX, ACKR3, MYF5, LIN28A, FABP7, TENT5B, GATA4, GREM2, GDF3, NES, TRIM48, CDH1, HOXB4, NLGN4Y, EN1, TWIST1, SNAI2, GFAP, CRYAB, RPS4Y1, HOXB8, RPL6, EOMES, OTX1, RPL23, RGS1, RPS4Y2, WT1, TUBB3, CDX2, SOX1, UBE3A, H2BC9, SOX9, AFP, ASCL1, NEUROD1, RPL8, CMTM8, LHX1, CDH2, FOXG1, SMO, SLC6A4, CD34, RPL11, PROM1, ZFP42, TUBA1A, IGF2, SOX10, MYT1, FBLN5, ACTB, ALPL, S100A6, MYOD1, FEV, KRT1, NEUROG2, TRIM51, USP9Y, SPON1, SEMA6A, EN2, MESP1, ITGB3BP, DNMT3B, CDH15, INS, TFPI2, PLXNA2, USP44, LGALS3, ROR2, PHLDB2, DLK1
